Source: Rummagene, which extracts columns of genes from supplementary tables. Genes are given as human symbols even where the study used another organism, and not in the table's order.

Genes (6): UCHL1, ENO2, MAPT, S100B, GFAP, NEFL
Column: nihms-1888590.nxml--Biomarker
Caption: indicated poorer outcomes except for Amyloid-B-protein and ApoE, in which reductions indicated poorer outcomes (**Table 1**)  Prognostic biomarkers and outcomes correlation in the setting of SAHS100BNSEGFAPMAPTNF-LUCHL1Amyloid-B-proteinApoE

Paper: PMC10111247
